Gene lists read by software from the paper's tables and supplementary files (Rummagene). Names were converted to human gene symbols, whatever the organism studied; row order is not kept.

Genes (39): ARID1A, CREBBP, DNAJA1, EP300, ESRRA, FKBP5, FOXA1, GREB1L, GRHL3, HIPK1, HSP90AA1, HSP90AB1, KLF4, KLF5, KMT2D, LDB1, MED16, NCOA1, NCOA2, NCOA3, NRIP1, PBX1, PIAS1, RAD54L2, RARA, RXRB, SBNO2, SMAD4, SMARCA4, SMARCC2, SPOP, SPOPL, SS18, SS18L1, SUMO2, SUMO4, TRIM24, UBE2I, ZBTB7A
Column: supplementary_table_1.pdf-0-Protein_Symbol

Genes (42): ASH2L, BCL9L, C3orf38, CBFA2T3, DAXX, DLX3, DNAJA2, DPF2, FKBP4, GATA3, GREB1, GRHL1, GRHL2, HOXC13, JUNB, KDM6A, KMT2C, MED24, MED8, NFIB, NR2F2, NR2F6, PAXIP1, PIAS3, PRMT2IP, RAI1, RCOR1, RNF216, RUNX1, RUNX2, RXRA, SIX4, SMAD3, SMARCD2, SMARCE1, STAT3, SUMO3, TFAP2C, TRIM33, YAP1, ZBTB37, ZMIZ1
Column: supplementary_table_1.pdf-1-PYGO2

Genes (42): AHR, ATF3, BRD4, CARM1, CUX1, DCP2, DPY30, EIF4A1, EIF4B, FIGN, GATA6, HDAC1, HOMEZ, IRX4, JUN, JUND, KDM1A, MCMBP, MED15, MIDEAS, MORC3, NCOA6, NCOR2, NUP37, OGT, PATZ1, PIAS4, PRKAR1A, PTGES3, RARG, RBBP5, RCOR3, SIM2, STIP1, STUB1, TLE3, TLE5, TNPO1, ZFPM1, ZMYM2, ZNF281, ZNF282
Column: supplementary_table_1.pdf-2-SOX13

Genes (42): AHDC1, ANXA7, CACYBP, CANX, CAT, CBFB, CNDP2, CREB1, CRTC3, CTBP1, DPY19L3, EIF4A2, EIF4E, EIF4H, ELF3, GATAD2A, GLYR1, GOLGA2, GSE1, INPP4B, JPT2, MYH10, MYO18A, NUP98, OFD1, PDE5A, PEA15, POLR2A, PPIL1, RABEP2, ROCK1, TFAP2A, TFAP4, TMOD3, TNRC18, TRIM11, USP39, WDR18, XPO1, ZNF217, ZNF609, ZNF629
Column: supplementary_table_1.pdf-3-POF1B

Genes (15): ACTL6A, BTBD10, CCDC85C, CDC37, DHX29, FOXP1, GPS2, MECOM, OSBPL1A, PTBP3, RBPMS, STAU1, TBX2, TEAD3, ZNF148
Column: supplementary_table_1.pdf-4-DCP1A

Genes (24): AHCTF1, BUB1, CCNA2, CCND1, CCNE2, CDC20, CDC25A, CDC6, CENPU, E2F2, FEN1, GINS2, MCM10, MCM2, MCM4, MCM5, MCM6, NSL1, PCNA, POLE2, RFC4, SKP2, TUBA4A, ZWILCH
Column: supplementary_table_2.pdf-0-React_Cell_Cycle

Genes (32): AUNIP, BUB1, CCNA2, CCND1, CCNE2, CDC20, CDC6, CENPU, CEP55, DTL, DYNLT3, E2F2, E2F6, GINS2, KLK10, MCM10, MCM2, MCM4, MCM5, NCAPG2, NOLC1, PCNA, PRR5, RRM1, SKP2, SLC2A8, SMC4, THBS1, TUBA4A, UHRF1, WDR62, XRCC3
Column: supplementary_table_2.pdf-0-GO_Cell_Cycle_Estrogen

Genes (14): BUB1, CCNA2, CCND1, CCNE2, CDC20, CDC25A, CDC6, E2F2, MCM2, MCM4, MCM5, MCM6, PCNA, SKP2
Column: supplementary_table_2.pdf-0-Kegg_Cell_Cycle_Estrogen_Responsive

Genes (8): AHCTF1, CDC25A, MCM6, NSL1, POLE2, SACK1D, SIAH2, TPD52L1
Column: supplementary_table_2.pdf-1-ZWILCH

Paper: PMC11103680
